Paper: PMC6066910 (part 1 of 3)
Source: Rummagene, which extracts columns of genes from supplementary tables. Genes are given as human symbols even where the study used another organism, and not in the table's order.

Column: mmc2.xlsx-iG2negaHE_iG2posiHE-ID
Caption: Data S1. Genes Differentially Expressed in iG2+/+ and iG2−/− HE, Non-HE, and CD43+ Cells
Genes (663): ABCD1 ABCG1 ABHD3 ACAD8 ACAP3 ACHE ACOX3 ACVR1B ADAMTS12 ADAMTS9 ADD2 AGAP4 AK9 AKAP12 ALDH1A3 ALDH1L2 ALDOC ALG12 ALKBH2 ANGPT1 ANK3 ANKRD1 ANKRD26 ANKRD33B ANKS1B ANLN ANO4 ANOS1 APLN ARG2 ARHGAP10 ARHGAP11A ARHGAP26 ARHGAP4 ARHGEF10L ARHGEF25 ARHGEF40 ARHGEF6 ARL6IP1 ARMH4 ASB6 ASB9 ASIC4 ASPM ASRGL1 ATP5MC1 ATP8B4 ATRNL1 AURKA AURKB B4GALT4 B4GALT6 BBLN BCLAF3 BET1 BHLHE40 BMF BMI1 BMP6 BMPER BNIP3 BTBD6 BTG2 BUB1 C18orf21 C2CD2 C7 C8orf58 C9orf40 CA11 CACNA1H CACNA2D2 CACNB3 CALCRL CARHSP1 CBLN1 CCDC141 CCDC15 CCDC57 CCDC8 CCN2 CCNB1 CCND3 CCNF CD226 CD300E CD40 CDADC1 CDC25C CDCA2 CDCA3 CDCA8 CDHR1 CDK1 CDK5R1 CDKN3 CELF2 CELSR3 CENPA CENPE CENPF CENPO CEP128 CEP164 CEP170B CEP55 CEP85L CES2 CHKB CHL1 CHPF CHST2 CHURC1-FNTB CISD3 CITED2 CKAP2L CKB CKS2 CLCN2 CLDN11 CLDN6 CLEC14A CLEC1A CLIP3 CMC1 CNIH3 COL11A1 COL4A1 COL5A1 COL5A2 COMMD3-BMI1 CORO7 COTL1 CPE CPED1 CPM CPXM2 CRABP2 CRELD1 CREM CRIP2 CST3 CTHRC1 CTNNBIP1 CTU2 CYP1B1 CYP27A1 DCTN3 DDIAS DEPDC1B DGKH DIAPH3 DKK1 DKK3 DLGAP5 DLL4 DMAP1 DMC1 DNAJC30 DNASE1L1 DOK3 DPY19L2 DRC8 ECM1 EDIL3 EDN1 EDRF1 EFNB2 EGFLAM ELAVL2 ELK1 ELN EML4 EMP1 EMX1 ENO3 ENTPD1 ENTPD6 EOMES ESM1 ESPL1 ESRRA EVL F3 F8A1 FABP3 FAM110D FAM111A FAM20A FAM20C FAR2 FBRSL1 FBXO17 FERRY3 FEV FGF12 FHIP1B FHIP2B FIBIN FILIP1L FKBP10 FKBP1B FLVCR2 FMOD FNIP2 FNTB FOXH1 FOXM1 FSBP FST FZD2 FZD7 GAP43 GATA5 GBE1 GBP4 GCDH GCNT1 GCOM1 GDF3 GEMIN8 GEN1 GET3 GFPT2 GFRA2 GIT1 GLIPR2 GLT1D1 GOLGA1 GOLGA8B GPANK1 GPC2 GPC3 GPC4 GPN2 GPR143 GPR176 GPR75-ASB3 GPRC5B GPSM2 GRAMD4 GTF2H2C_2 GTSE1 GYPA GYPE H2AX H2BC12 HACL2 HAS2 HCLS1 HCN1 HDHD5 HEATR6 HEY1 HFM1 HGH1 HIBADH HJURP HLA-A HLA-B HNMT HOMER3 HOPX HOXA10 HOXA9 HOXB3 HOXB6 HOXB7 HOXB8 HOXB9 HOXC10 HOXC6 HOXC9 HPCAL1 HPRT1 HSD17B6 HSPA1A IFIT1 IFIT2 IFITM1 IFT27 IFT43 IFT81 IGFBP5 IGFBP6 IL1R1 IL21R IMPDH2 INCENP INPPL1 INSIG2 INVS IQGAP3 ITGA8 JAG1 JMY KANK1 KCNA5 KEL KIAA1217 KIF11 KIF14 KIF15 KIF18A KIF18B KIF23 KIF4A KIF5B KIFC1 KITLG KLF5 KLF7 KLF8 KLHL4 KLHL6 KNL1 KPNA2 KTI12 L1CAM L1TD1 LACTB2 LAMB2 LAMC3 LAYN LBH LENG1 LEPR LGALSL LGR5 LHX1 LIMCH1 LIMD2 LIPG LMBRD2 LPAR1 LRIG3 LRRC28 LRRC37A2 LRRN2 LRRN4 LSS LTB4R LTBP1 LYPD6 LYRM7 LYSMD4 LZTR1 LZTS2 MACROD1 MAD2L1BP MAL2 MARCHF4 MBNL1 MCTS2 ME1 MECOM MEGF6 MELK MGAT5 MICAL2 MID1 MID1IP1 MIGA2 MINDY1 MKI67 MLKL MLST8 MLXIP MND1 MNS1 MOB3B MOSPD3 MPDU1 MRPS17 MS4A3 MSANTD3 MSANTD3-TMEFF1 MSH5 MSRB3 MSS51 MSTO1 MT2A MTA3 MTFP1 MTSS1 MXI1 MYO10 MYO3A MYZAP NAA38 NAA60 NAGK NAIP NBEAL2 NCAPD2 NCAPG NCAPG2 NDE1 NDNF NDST2 NDUFB3 NDUFC2-KCTD14 NEDD9 NEIL3 NEK2 NEMP1 NFE2 NHLRC2 NID1 NID2 NIPA1 NKD1 NNMT NOMO3 NR2F2 NRG1 NRIP3 NRROS NTS NUDT16 NUDT4 NUSAP1 NUTM2A NXF3 OFD1 OGG1 OPHN1 ORAI1 ORMDL1 OSBPL10 PALM2AKAP2 PBK PCDH10 PCDH7 PCDHGA11 PCDHGB4 PCDHGB6 PCDHGC3 PCOLCE PCSK2 PDE2A PDE4D PDE8A PDZD4 PEDS1-UBE2V1 PEG10 PET117 PEX5 PEX7 PGAP3 PHF19 PHLDA1 PHOSPHO2-KLHL23 PIGQ PIGY PIK3CG PIMREG PITPNM1 PITX2 PKMYT1 PKNOX1 PLA2G6 PLAAT3 PLAT PLEC PLEKHA7 PLK1 PLPP4 PLXNB2 PMEPA1 PODXL POLM POMGNT1 PORCN PRDM1 PRDM8 PRKAR2B PRKCB PROS1 PRR11 PRSS23 PRXL2B PSRC1 PXYLP1 QNG1 QPCTL RAB11FIP3 RAB13 RAB3IL1 RAB4B RABAC1 RACGAP1 RAD51AP1 RADIL RARA RBM41 RBM47 RCAN1 RDH14 RFWD3 RGPD6 RHBDD2 RHOB RHOU RILP RING1 RNF19B RNF25 RNPEPL1 ROBO1 ROR1 ROR2 RPH3A RPL17-C18orf32 RPL41 RUMY1 RUMY2 RUNX1 S100A16 SACK1D SAMD3 SAMSN1 SCAMP4 SCG2 SCUBE1 SCYL1 SELE SELL SERINC2 SERPINE2 SERPINI1 SFRP2 SGK1 SGO1 SGO2 SHCBP1 SHISA6 SHISA9 SHROOM2 SKA3 SKAP2 SLAMF7 SLC24A1 SLC25A19 SLC27A6 SLC30A1 SLC39A8 SLC6A8 SLC9A9 SLCO2A1 SMN1 SMPD1 SNAI2 SNRPG SOWAHC SOX17 SP5 SPAG5 SPDL1 SPP1 SPPL2B SRXN1 SSX2IP STAP2 STARD10 STEEP1 STIL STK17B STK3 STK33 STMN3 STRBP SULF1 SYT1 SYTL4 SYTL5 TAC3 TACC3 TARS2 TBC1D3F TBXA2R TCEAL5 TCIM TESC TEX2 TEX30 TFPI2 THBS1 TIAM2 TM2D1 TM4SF1 TMC6 TMCC3 TMCO6 TMEM154 TMEM185A TMEM254 TMEM70 TMEM74B TMEM97 TMOD1 TNFRSF19 TNS2 TOP2A TOP3B TPM1 TPX2 TRAPPC12 TRIM59 TRIM6 TSC22D1 TSPAN13 TSPAN17 TTF2 TXNIP TYSND1 UBE2C UBXN11 UCHL1 UCP2 UROD USP31 USP9Y VCPIP1 VLDLR VPS50 VRTN VTI1A WDR62 WDR86 WDR90 WRAP73 WSCD1 WWTR1 XRCC2 ZAP70 ZBTB18 ZBTB3 ZBTB45 ZC3H10 ZFP82 ZFP91 ZIC3 ZNF174 ZNF202 ZNF223 ZNF350 ZNF354A ZNF354C ZNF383 ZNF426 ZNF493 ZNF512B ZNF518A ZNF543 ZNF547 ZNF594 ZNF646 ZNF853 ZNG1E ZNG1F ZNHIT1 ZSCAN5A

Column: mmc2.xlsx-iG2negaHE_iG2posiHE-GENE_NAME
Caption: Data S1. Genes Differentially Expressed in iG2+/+ and iG2−/− HE, Non-HE, and CD43+ Cells
Genes (636): ABCD1 ABCG1 ABHD3 ACAD8 ACAP3 ACHE ACOX3 ACVR1B ADAMTS12 ADAMTS9 ADD2 AGAP4 AKAP12 ALDH1A3 ALDH1L2 ALDOC ALG12 ALKBH2 ANGPT1 ANK3 ANKRD1 ANKRD26 ANKRD33B ANKS1B ANLN ANO4 ANOS1 APLN ARG2 ARHGAP10 ARHGAP11A ARHGAP26 ARHGAP4 ARHGEF10L ARHGEF25 ARHGEF40 ARHGEF6 ARL6IP1 ASB6 ASB9 ASIC4 ASPM ASRGL1 ATP5MC1 ATP8B4 ATRNL1 AURKA AURKB B4GALT4 B4GALT6 BET1 BHLHE40 BMF BMI1 BMP6 BMPER BNIP3 BTBD6 BTG2 BUB1 C2CD2 C7 CA11 CACNA1H CACNA2D2 CACNB3 CALCRL CARHSP1 CBLN1 CCDC141 CCDC15 CCDC57 CCDC8 CCN2 CCNB1 CCND3 CCNF CD226 CD300E CD40 CDADC1 CDC25C CDCA2 CDCA3 CDCA8 CDHR1 CDK1 CDK5R1 CDKN3 CELF2 CELSR3 CENPA CENPE CENPF CENPO CEP128 CEP164 CEP170B CEP55 CEP85L CES2 CHKB CHL1 CHPF CHST2 CHURC1-FNTB CISD3 CITED2 CKAP2L CKB CKS2 CLCN2 CLDN11 CLDN6 CLEC14A CLEC1A CLIP3 CMC1 CNIH3 COL11A1 COL4A1 COL5A1 COL5A2 CORO7 COTL1 CPE CPED1 CPM CPXM2 CRABP2 CRELD1 CREM CRIP2 CST3 CTHRC1 CTNNBIP1 CTU2 CYP1B1 CYP27A1 DCTN3 DEPDC1B DGKH DIAPH3 DKK1 DKK3 DLGAP5 DLL4 DMAP1 DMC1 DNAJC30 DNASE1L1 DOK3 DPY19L2 DRC8 ECM1 EDIL3 EDN1 EFNB2 EGFLAM ELAVL2 ELK1 ELN EML4 EMP1 EMX1 ENO3 ENTPD1 ENTPD6 EOMES ESM1 ESPL1 ESRRA EVL F3 F8A1 FABP3 FAM110D FAM111A FAM20A FAM20C FAR2 FBRSL1 FBXO17 FEV FGF12 FHIP1B FHIP2B FIBIN FILIP1L FKBP10 FKBP1B FLVCR2 FMOD FNIP2 FNTB FOXH1 FOXM1 FSBP FST FZD2 FZD7 GAP43 GATA5 GBE1 GBP4 GCDH GCNT1 GCOM1 GDF3 GEMIN8 GEN1 GET3 GFPT2 GFRA2 GIT1 GLIPR2 GLT1D1 GOLGA1 GOLGA8B GPANK1 GPC2 GPC3 GPC4 GPN2 GPR143 GPR176 GPRC5B GPSM2 GRAMD4 GTSE1 GYPA GYPE H2AX H2BC12 HACL2 HAS2 HCLS1 HCN1 HDHD5 HEATR6 HEY1 HFM1 HGH1 HIBADH HJURP HLA-A HLA-B HNMT HOMER3 HOPX HOXA10 HOXA9 HOXB3 HOXB6 HOXB7 HOXB8 HOXB9 HOXC10 HOXC6 HOXC9 HPCAL1 HPRT1 HSD17B6 HSPA1A IFIT1 IFIT2 IFITM1 IFT27 IFT43 IFT81 IGFBP5 IGFBP6 IL1R1 IL21R IMPDH2 INCENP INPPL1 INSIG2 INVS IQGAP3 ITGA8 JAG1 JMY KANK1 KCNA5 KEL KIAA1217 KIF11 KIF14 KIF15 KIF18A KIF18B KIF23 KIF4A KIF5B KIFC1 KITLG KLF5 KLF7 KLF8 KLHL4 KLHL6 KNL1 KPNA2 KTI12 L1CAM L1TD1 LACTB2 LAMB2 LAMC3 LAYN LBH LENG1 LEPR LGALSL LGR5 LHX1 LIMCH1 LIMD2 LIPG LMBRD2 LPAR1 LRIG3 LRRC28 LRRC37A2 LRRN2 LRRN4 LSS LTB4R LTBP1 LYPD6 LYRM7 LYSMD4 LZTR1 LZTS2 MACROD1 MAD2L1BP MAL2 MARCHF4 MBNL1 ME1 MECOM MEGF6 MELK MGAT5 MICAL2 MID1 MID1IP1 MIGA2 MINDY1 MKI67 MLKL MLST8 MLXIP MND1 MNS1 MOB3B MOSPD3 MPDU1 MRPS17 MS4A3 MSANTD3 MSH5 MSRB3 MSS51 MSTO1 MT2A MTA3 MTFP1 MTSS1 MXI1 MYO10 MYO3A MYZAP NAA38 NAA60 NAGK NAIP NBEAL2 NCAPD2 NCAPG NCAPG2 NDE1 NDNF NDST2 NDUFB3 NDUFC2-KCTD14 NEDD9 NEIL3 NEK2 NEMP1 NFE2 NHLRC2 NID1 NID2 NIPA1 NKD1 NNMT NOMO3 NR2F2 NRG1 NRIP3 NTS NUDT16 NUDT4 NUSAP1 NXF3 OFD1 OGG1 OPHN1 ORAI1 ORMDL1 OSBPL10 PBK PCDH10 PCDH7 PCDHGA11 PCDHGB4 PCDHGB6 PCDHGC3 PCOLCE PCSK2 PDE2A PDE4D PDE8A PDZD4 PEG10 PET117 PEX5 PEX7 PGAP3 PHF19 PHLDA1 PIGQ PIGY PIK3CG PIMREG PITPNM1 PITX2 PKMYT1 PKNOX1 PLA2G6 PLAAT3 PLAT PLEC PLEKHA7 PLK1 PLPP4 PLXNB2 PMEPA1 PODXL POLM POMGNT1 PORCN PRDM1 PRDM8 PRKAR2B PRKCB PROS1 PRR11 PRSS23 PRXL2B PSRC1 PXYLP1 QPCTL RAB11FIP3 RAB13 RAB3IL1 RAB4B RABAC1 RACGAP1 RAD51AP1 RADIL RARA RBM41 RBM47 RCAN1 RDH14 RFWD3 RHBDD2 RHOB RHOU RILP RING1 RNF19B RNF25 RNPEPL1 ROBO1 ROR1 ROR2 RPH3A RPL41 RUMY1 RUMY2 RUNX1 S100A16 SACK1D SAMD3 SAMSN1 SCAMP4 SCG2 SCUBE1 SCYL1 SELE SELL SERINC2 SERPINE2 SERPINI1 SFRP2 SGK1 SGO1 SGO2 SHCBP1 SHISA6 SHISA9 SHROOM2 SKA3 SKAP2 SLAMF7 SLC24A1 SLC25A19 SLC27A6 SLC30A1 SLC39A8 SLC6A8 SLC9A9 SLCO2A1 SMPD1 SNAI2 SNRPG SOWAHC SOX17 SP5 SPAG5 SPDL1 SPP1 SRXN1 SSX2IP STAP2 STARD10 STIL STK17B STK3 STK33 STMN3 STRBP SULF1 SYT1 SYTL4 SYTL5 TAC3 TACC3 TARS2 TBC1D3F TBXA2R TCEAL5 TESC TEX2 TEX30 TFPI2 THBS1 TIAM2 TM2D1 TM4SF1 TMC6 TMCC3 TMCO6 TMEM154 TMEM185A TMEM254 TMEM70 TMEM74B TMEM97 TMOD1 TNFRSF19 TNS2 TOP2A TOP3B TPM1 TPX2 TRAPPC12 TRIM59 TRIM6 TSC22D1 TSPAN13 TSPAN17 TTF2 TXNIP TYSND1 UBE2C UBXN11 UCHL1 UCP2 UROD USP31 USP9Y VCPIP1 VLDLR VPS50 VRTN VTI1A WDR62 WDR86 WDR90 WRAP73 WSCD1 WWTR1 XRCC2 ZAP70 ZBTB18 ZBTB3 ZBTB45 ZC3H10 ZFP82 ZFP91 ZIC3 ZNF174 ZNF202 ZNF223 ZNF350 ZNF354A ZNF354C ZNF383 ZNF426 ZNF493 ZNF512B ZNF518A ZNF543 ZNF547 ZNF594 ZNF646 ZNF853 ZNG1E ZNG1F ZNHIT1 ZSCAN5A

Column: mmc2.xlsx-HEiG2negaSecD1ND_iG2negaSecD1DX-ID
Caption: Data S1. Genes Differentially Expressed in iG2+/+ and iG2−/− HE, Non-HE, and CD43+ Cells
Genes (1372): A1BG ABCA1 ABCA5 ABCB6 ABHD11 ABHD15 ABHD18 ABL2 ABTB1 ABTB2 ACAD11 ACADVL ACE ACHE ACKR1 ACY1 ADAM12 ADAM19 ADAM9 ADAMTS10 ADAMTS3 ADAMTS4 ADARB1 ADCY1 ADGRF5 ADM ADORA1 AEBP1 AFAP1 AFF1 AGFG2 AGPAT2 AHNAK AHR AIF1L AIM2 AKAP12 AKAP19 AKAP7 AKIP1 AKR1C1 AKR1C2 AKT3 ALDH1A3 AMIGO2 AMPD3 ANGPT2 ANKHD1-EIF4EBP3 ANKRD1 ANKRD28 ANKRD42 APAF1 APBB2 APH1A APH1B APLP1 APOBEC3C APOC1 APOE APOL2 APOL6 APOLD1 ARF5 ARHGAP19 ARHGAP28 ARHGAP29 ARHGAP39 ARHGAP6 ARHGEF25 ARHGEF6 ARID3A ARL4A ARL4C ARMCX3 ARRDC2 ARRDC3 AS3MT ASAP2 ASF1A ASRGL1 ATF2 ATF5 ATG16L2 ATIC ATP1B1 ATP2A3 ATP2B4 ATP5F1E ATP5MC1 ATP5ME ATP5MJ ATP5MK ATP5PF ATP6V0C ATP6V1C2 ATP8B1 ATPAF2 ATRIP ATXN7 AXL B4GALT5 B4GALT6 B9D1 B9D2 BAG2 BASP1 BBIP1 BBLN BCAS2 BCKDHA BCL10 BCL2 BCL6 BCORL1 BEX1 BIVM-ERCC5 BMI1 BMP4 BMPER BMPR2 BRSK1 BTBD3 BTK C17orf58 C18orf21 C18orf54 C19orf47 C1GALT1C1 C1QBP C1RL C1orf159 C20orf96 C2orf66 C2orf69 C3orf62 C4A C5orf15 CACNA1H CACTIN CADM1 CALB2 CALCRL CALD1 CALHM4 CALHM5 CALM1 CAMK1 CAMK2D CAMSAP2 CARD19 CAV1 CBFA2T3 CBLN1 CBR1 CBY1 CCDC148 CCDC157 CCDC28A CCDC3 CCDC69 CCDC71L CCDC80 CCDC81 CCDC85A CCDC85C CCL3L1 CCN2 CCNG2 CCNYL1 CCR4 CCRL2 CCZ1B CD200 CD200R1 CD226 CD3D CD55 CD59 CD9 CD93 CDC42EP2 CDCA7L CDCP1 CDH11 CDH24 CDK11A CDK20 CDK4 CDK7 CDKN1B CDYL2 CEACAM1 CEACAM21 CENPA CENPH CENPM CENPV CEP55 CEP70 CEP72 CES1 CFAP184 CFAP36 CFAP68 CGAS CGNL1 CHN1 CHP2 CHST15 CHURC1-FNTB CIB1 CKB CKS2 CLEC1A CLK1 CLOCK CMC4 CMPK2 CMSS1 CMTM3 CMTM5 CNN1 CNNM4 CNPY4 CNRIP1 CNTLN COL11A1 COL15A1 COL1A1 COL25A1 COL4A1 COL5A2 COLEC10 COLEC12 COLGALT1 COMMD1 COMMD3-BMI1 COMMD9 COQ10A CORO6 COX14 COX5A COX6B1 COX6C COX7B COX7C COX8A COXFA4 CPD CPEB2 CPLANE1 CPNE2 CPNE3 CPXM2 CRIM1 CRTAC1 CRYBG3 CSF2RB CSGALNACT1 CSMD3 CTBS CTHRC1 CTIF CTSK CTSV CXCR4 CYBA CYP1A1 CYP51A1 CYTH3 DACH1 DACT1 DBR1 DCAF6 DCK DDX60 DDX60L DEDD2 DENND11 DENND1A DENND2A DENND3 DEXI DGKQ DISC1 DLC1 DLL4 DMAP1 DNAJC30 DNPH1 DOCK2 DOCK9 DOK3 DPH2 DPH7 DPP7 DPYSL2 DSE DSP DST DTD1 DTX3L DUS4L DUSP18 DUSP3 DUSP5 E2F6 EAF2 ECHS1 EDEM1 EDN1 EEFSEC EFCAB14 EFNB2 EFS EGFLAM EGLN1 EGR1 EGR3 EHD3 EHD4 EID3 EIF4E3 ELK4 ELOB EMC10 EML2 EMP1 EMP3 ENTPD1 ENTPD7 EOGT EPAS1 EPDR1 EPHA1 EPHX1 EPHX2 EPPIN ERG28 ERI2 ERMARD ESM1 ESRRG ETAA1 ETFBKMT ETV2 EVA1A EVA1B EVI5L EXOSC4 EXOSC5 F2RL3 F8 F8A1 FAABTP FAH FAM107B FAM110B FAM117A FAM124B FAM162A FAM174B FAM219A FAM219B FAM222A FAM241A FAM76A FAM89B FBF1 FBXL18 FBXL3 FBXO25 FCN3 FDFT1 FGF10 FGF13 FGF2 FGFBP3 FGFR3 FHIP2A FHL2 FIGN FIGNL1 FIGNL2 FILIP1 FIZ1 FKBP9 FLNC FNIP2 FNTB FOSL1 FOXC1 FOXN3 FOXO3 FREM1 FRMD3 FRMD6 FRS2 FST FTH1 FUNDC1 FXYD5 FZD2 FZD4 FZD5 FZD6 GAB1 GABRE GAD1 GADD45GIP1 GALK2 GALNT18 GALNT4 GALNT5 GAP43 GAPT GAR1 GAS2L3 GASK1B GATA2 GCH1 GCNT2 GCSH GDF15 GET4 GFI1 GFI1B GGT7 GIMAP1-GIMAP5 GIMAP4 GIMAP5 GIMAP6 GIMAP7 GIMAP8 GJA1 GJA4 GLCE GLI3 GLIPR1L2 GLIPR2 GMCL2 GMIP GNA11 GNA14 GNAQ GNB3 GNB5 GNG7 GOLGA6L10 GOLGA6L4 GOLT1B GP1BA GP6 GPC6 GPR180 GPR37 GPR75 GPR75-ASB3 GPRASP3 GPSM1 GPSM2 GPX8 GRAP2 GRB10 GRK5 GRPEL2 GSDMD GSE1 GSTM1 GSTO2 GTF2H2C_2 GTF3A GULP1 GYG1 GYPA GYPE H1-10 H1-2 H2AJ H2BC12 HAND2 HBE1 HBG2 HDAC4 HDAC9 HDDC2 HDDC3 HEATR6 HECA HEG1 HERC5 HERC6 HEY1 HIGD2A HINT2 HINT3 HIP1 HIP1R HIPK3 HMBOX1 HMGA1 HMGA2 HPF1 HPGD HS6ST1 HSCB HSPB8 HSPBP1 HSPE1 HSPG2 ID1 ID3 ID4 IDH1 IFFO2 IFI44 IFI6 IFIH1 IFIT1 IFIT2 IFIT3 IFIT5 IFT20 IGFBP3 IGFBP5 IGFBP7 IGSF3 IKBKE IL10RB IL18BP IL27RA INKA1 INO80D INPP5D INSM2 INSYN2B INTS2 IPO4 IRAK1 IRAK2 IRF2BP1 IRF2BP2 IRS1 ISL1 ISY1-RAB43 ISYNA1 ITGA1 ITGA10 ITGA2 ITGA2B ITGA4 ITGA8 ITGB3 ITLN2 ITM2C ITPKA ITPKB ITPRIPL2 ITSN1 JAG1 JAM3 JARID2 JMJD4 JPH1 JPH2 KATNAL1 KBTBD7 KCNC4 KCNH2 KCNJ11 KCNJ2 KCNN2 KDM4B KEL KHK KIAA1217 KL KLF1 KLF5 KLF6 KLF7 KLHDC10 KLHL24 KLK10 KLRD1 LAMA4 LAMA5 LAMP2 LBH LBR LCLAT1 LDB2 LEPR LFNG LGR5 LHX1 LIAS LIFR LIMCH1 LIMD1 LIPA LIPG LIPT1 LMLN LOXL3 LPAR6 LPGAT1 LPL LPP LRATD2 LRIG3 LRRC32 LRRC4 LRRC4B LRRC8C LRRN2 LRRN4 LSM10 LSM2 LST1 LTBP2 LTBP4 LY6E LY6G5B LY6G6F LYPD6 LYSET LZTFL1 MAN2A2 MAN2B2 MAP1B MAP2K1 MAP2K6 MAP3K5 MAP4K4 MAPKAPK3 MARCHF2 MARCKS MAT2B MB21D2 MBNL1 MBNL2 MBOAT2 MCC MCEE MCM2 MDFI MDK MECOM MED28 MEF2C MEIS3 METTL22 METTL23 MEX3D MFGE8 MFSD2A MICAL2 MICALL2 MID1 MIGA1 MKS1 MLEC MLLT3 MLYCD MME MMP15 MMP9 MNT MOAP1 MOB3A MOB3C MORN4 MPG MPL MPZL1 MRC1 MRI1 MRM1 MRPL12 MRPL2 MRPL22 MRPL23 MRPL27 MRPL36 MRPL46 MRPL51 MRPL53 MRPL55 MRPS18C MRPS21 MRPS30 MRTFB MSI2 MSL3 MSMO1 MST1 MT1X MT2A MTCL2 MTHFS MTPN MX1 MXI1 MXRA8 MYADM MYBL1 MYBL2 MYC MYDGF MYL4 MYL9 MYO18A MYO18B MYO19 MYO1D MYO1E MYO5A MYO6 MYOF MYOZ2 MYRF MZT1 N4BP2 NAA30 NALF1 NANOS1 NAP1L5 NAV2 NBPF14 NCK1 NCOA2 NDST1 NDUFA13 NDUFAB1 NDUFAF2 NDUFAF3 NDUFAF8 NDUFB10 NDUFB11 NDUFB2 NDUFB6 NDUFB9 NDUFC1 NDUFC2 NDUFS4 NECTIN3 NEDD8-MDP1 NEK7 NFATC4 NFIB NFKBID NFKBIE NHSL1 NID2 NIN NIPSNAP3B NLGN4Y NMRK1 NOC4L NOL6 NOP9 NOSTRIN NPAT NPHP1 NQO1 NQO2 NR2F2 NR4A1 NR5A2 NR6A1 NRG1 NRM NSMCE1 NSMF NT5E NTRK1 NTS NUDT4B NUP37 NXF3 NXPE3 NXPH2 NXT2 OAS1 OAS2 OAS3 OASL OAT OBSL1 ODC1 OIT3 OLFM1 OLFM2 ORAI1 ORAI3 OST4 OSTF1 OTUB1 OTUD1 OVCA2 P4HA2 PABPC3 PABPC4L PAK6 PALLD PALM2AKAP2 PAM16 PANX1 PARP14 PARP6 PARP9 PAXX PCBD1 PCDHA10 PCDHA4 PCDHGB5 PCDHGC3 PCLAF PCNX1 PCSK6 PCYT2 PDCD5 PDE2A PDE4D PDE5A PDE6B PDF PDGFB PDGFC PDGFD PDLIM1 PDLIM7 PDP1 PDZD2 PECAM1 PER1 PET100 PET117 PEX7 PGBD4 PGF PHLDA3 PHLDB2 PICK1 PIEZO2 PIGA PIK3R3 PITHD1 PKDCC PKMYT1 PKP4 PLA2G4C PLBD1 PLCL1 PLD1 PLEKHA1 PLEKHA4 PLEKHA7 PLEKHG1 PLIN2 PLPP3 PLPP5 PLXNA2 PMAIP1 PMF1 PMF1-BGLAP PMM1 PMP22 PNPLA2 POC1B-GALNT4 POLH POLR1C POLR1H POLR2F POLR2H POLR2J POLR3H POMGNT2 POMP POPDC1 PPA2 PPCDC PPIF PPIH PPIL1 PPM1F PPP1R14C PPP1R3B PPP2R3B PRAG1 PRCP PRDX4 PREX1 PREX2 PRICKLE4 PRKAB1 PRKAG2 PRKAR2A PRKCB PRMT3 PRND PRPH2 PRR29 PRR5 PRR9 PRRG1 PRSS23 PSEN2 PSMA5 PSMB10 PSMB4 PSMG2 PSTPIP2 PTAR1 PTBP3 PTCD2 PTGDR2 PTGR2 PTGS1 PTGS2 PTPDC1 PTPN4 PTPN7 PTS PTTG1 PURG PXDC1 PXYLP1 PYGO2 RAB27B RAB34 RAB3D RAB3IL1 RAB40C RAB6A RABEPK RAD9A RANBP17 RAP2A RAPGEF1 RAPGEF2 RAPGEF5 RAPH1 RARG RASAL2 RASGEF1B RASGRP4 RASSF2 RASSF3 RBCK1 RBM24 RCAN3 RCOR2 RCSD1 RD3 RDH13 REEP3 REST RETREG3 REX1BD RFC2 RFFL RFLNA RFLNB RFPL1 RFTN2 RGL1 RGPD1 RGPD5 RGPD6 RGPD8 RGS4 RHAG RHOBTB1 RIGI RIMKLB RIPOR3 RIT1 RITA1 RLIM RNASET2 RNF144A RNF144B RNF145 RNF149 RNF166 RNF169 RNF170 RNF181 RNF19B RNF212 RNF24 RNF25 RNF5 RP1L1 RPF2 RPGR RPL17-C18orf32 RPL23A RPL26L1 RPL27 RPL28 RPL30 RPL31 RPL32 RPL34 RPL35 RPL35A RPL36 RPL36A RPL37 RPL37A RPL38 RPL39 RPLP2 RPP21 RPS15A RPS16 RPS17 RPS18 RPS21 RPS27A RPS5 RPS6KB2 RPUSD1 RSPO4 RSU1 RTN1 RUMY2 RUNX1 RWDD2B S100A4 S1PR2 SACK1G SALL1 SAMD4A SAMD8 SAMHD1 SAMSN1 SANBR SAP30L SCAMP1 SCAND1 SCGN SCHIP1 SDF2L1 SDHAF3 SEC14L1 SEC23A SEC61G SEL1L3 SELE SELENBP1 SEMA3G SEMA4B SEMA6B SEMA7A SERF2 SERINC5 SERPINB3 SERPINB8 SESTD1 SETBP1 SETD6 SETD9 SFRP2 SGCB SGIP1 SGK1 SGK3 SGTB SH2D2A SH3BGRL3 SH3BP1 SH3GL3 SH3RF1 SHISA9 SIDT2 SIGIRR SIPA1L2 SIRT3 SKIC2 SLC16A7 SLC16A9 SLC17A9 SLC18A2 SLC18B1 SLC1A4 SLC24A1 SLC25A30 SLC29A2 SLC31A2 SLC35D1 SLC35D4 SLC36A2 SLC38A2 SLC38A5 SLC38A9 SLC39A10 SLC40A1 SLC43A1 SLC46A3 SLC4A7 SLC68A1 SLC6A8 SLC6A9 SLC7A11 SLC8B1 SLC9A6 SLFN5 SLIRP SMAD6 SMIM14 SMIM20 SMIM24 SMIM26 SNAI2 SNAP29 SNAP47 SNCAIP SNRNP25 SNRPE SNRPG SNUPN SNX18 SNX21 SNX7 SOAT1 SOCS3 SOCS4 SORBS2 SOX11 SOX17 SOX5 SP5 SPI1 SPIN4 SPINK5 SPON1 SPP1 SPRING1 SPRY4 SPTB SPTLC2 SRM SRXN1 SS18L2 SSR3 SSR4 ST8SIA4 STARD4 STC1 STK11IP STRA6 STX2 STX5 STX7 STXBP2 SULF1 SULF2 SULT1C4 SVIL SWT1 SYNGAP1 SYNJ2BP SYNM SYT1 SYTL4 TAC3 TAF10 TAF1C TAF4B TANC2 TANGO6 TANK TAOK1 TBC1D16 TBC1D3F TBC1D5 TBC1D9 TBX3 TBXA2R TCF4 TCF7 TCIM TCP11L1 TEAD1 TEAD3 TEDC1 TEN1 TENT5B TEX30 TFPI2 TGFB1 TGFBR3 TGIF1 THBD THSD1 TIGD2 TIMM8A TIMM9 TIMP1 TJP1 TMEFF1 TMEM101 TMEM126B TMEM147 TMEM158 TMEM164 TMEM167B TMEM175 TMEM179B TMEM256 TMEM40 TMEM63A TMEM64 TMEM65 TMEM69 TMEM9 TMEM97 TMEM98 TMOD1 TMOD2 TMOD3 TMSB4Y TMTC3 TMTC4 TNFRSF11A TNFRSF12A TNFSF10 TNFSF4 TOMM5 TOMM6 TOMM7 TP53INP1 TP53INP2 TPM1 TRAF3IP2 TRAIP TRAPPC14 TRAPPC8 TRDN TREML2 TRHDE TRIM36 TRIM47 TRIM6 TRIM65 TRIM71 TRMT1 TRMT61B TRMT9B TSPAN11 TSPAN13 TSPAN15 TSPAN31 TSPYL2 TTC39B TTC7A TTC9 TTC9C TTLL12 TUBA8 TUBB2B TUBB3 TUBE1 TXNL4A TYRO3 UACA UBE2D1 UBTD2 UCHL3 UGT8 ULK3 UNC13A UNC13D UNC5B UQCC3 UQCC5 UQCC6 UQCR11 UQCRFS1 UQCRH UQCRQ UROD USE1 USP28 UTRN VAMP5 VAMP8 VANGL1 VPS25 VPS26C VRTN VSIG1 VSIG10 VWF WARS2 WASF1 WASHC1 WDFY2 WDR27 WNT11 WNT5A WWC3 WWOX WWTR1 XKR4 XKR9 XRRA1 XYLT1 YDJC YEATS4 YPEL2 ZAP70 ZBED8 ZBTB4 ZBTB42 ZBTB46 ZBTB5 ZC2HC1A ZC3H12C ZC3HAV1L ZCCHC24 ZDHHC14 ZDHHC15 ZDHHC21 ZDHHC24 ZDHHC9 ZEB1 ZFY ZNF14 ZNF18 ZNF219 ZNF264 ZNF285 ZNF32 ZNF35 ZNF354B ZNF358 ZNF366 ZNF367 ZNF385A ZNF398 ZNF404 ZNF436 ZNF449 ZNF484 ZNF516 ZNF530 ZNF559-ZNF177 ZNF570 ZNF571 ZNF578 ZNF580 ZNF583 ZNF586 ZNF600 ZNF626 ZNF672 ZNF677 ZNF681 ZNF740 ZNF763 ZNF789 ZNF799 ZNF80 ZNF805 ZNF853 ZNG1F ZXDB

Column: mmc2.xlsx-HEiG2negaSecD1ND_iG2negaSecD1DX-GENE_NAME
Caption: Data S1. Genes Differentially Expressed in iG2+/+ and iG2−/− HE, Non-HE, and CD43+ Cells
Genes (1310): A1BG ABCA1 ABCA5 ABCB6 ABHD11 ABHD15 ABL2 ABTB1 ABTB2 ACAD11 ACADVL ACE ACHE ACKR1 ACY1 ADAM12 ADAM19 ADAM9 ADAMTS10 ADAMTS3 ADAMTS4 ADARB1 ADCY1 ADGRF5 ADM ADORA1 AEBP1 AFAP1 AFF1 AGFG2 AGPAT2 AHNAK AHR AIF1L AIM2 AKAP12 AKAP7 AKIP1 AKR1C1 AKR1C2 AKT3 ALDH1A3 AMIGO2 AMPD3 ANGPT2 ANKRD1 ANKRD28 ANKRD42 APAF1 APBB2 APH1A APH1B APLP1 APOBEC3C APOC1 APOE APOL2 APOL6 APOLD1 ARF5 ARHGAP19 ARHGAP28 ARHGAP29 ARHGAP39 ARHGAP6 ARHGEF25 ARHGEF6 ARID3A ARL4A ARL4C ARMCX3 ARRDC2 ARRDC3 AS3MT ASAP2 ASF1A ASRGL1 ATF2 ATF5 ATG16L2 ATIC ATP1B1 ATP2A3 ATP2B4 ATP5F1E ATP5MC1 ATP5ME ATP5MK ATP5PF ATP6V0C ATP6V1C2 ATP8B1 ATPAF2 ATRIP ATXN7 AXL B4GALT5 B4GALT6 B9D1 B9D2 BAG2 BASP1 BBIP1 BCAS2 BCKDHA BCL10 BCL2 BCL6 BCORL1 BEX1 BMI1 BMP4 BMPER BMPR2 BRSK1 BTBD3 BTK C1GALT1C1 C1QBP C1RL C4A CACNA1H CACTIN CADM1 CALB2 CALCRL CALD1 CALHM4 CALHM5 CALM1 CAMK1 CAMK2D CAMSAP2 CAV1 CBFA2T3 CBLN1 CBR1 CBY1 CCDC148 CCDC157 CCDC28A CCDC3 CCDC69 CCDC71L CCDC80 CCDC81 CCDC85A CCDC85C CCL3L1 CCN2 CCNG2 CCNYL1 CCR4 CCRL2 CCZ1B CD200 CD200R1 CD226 CD3D CD55 CD59 CD9 CD93 CDC42EP2 CDCA7L CDCP1 CDH11 CDH24 CDK11A CDK20 CDK4 CDK7 CDKN1B CDYL2 CEACAM1 CEACAM21 CENPA CENPH CENPM CENPV CEP55 CEP70 CEP72 CES1 CFAP184 CFAP36 CGAS CGNL1 CHN1 CHP2 CHST15 CHURC1-FNTB CIB1 CKB CKS2 CLEC1A CLK1 CLOCK CMC4 CMPK2 CMSS1 CMTM3 CMTM5 CNN1 CNNM4 CNPY4 CNRIP1 CNTLN COL11A1 COL15A1 COL1A1 COL25A1 COL4A1 COL5A2 COLEC10 COLEC12 COLGALT1 COMMD1 COMMD9 COQ10A CORO6 COX14 COX5A COX6B1 COX6C COX7B COX7C COX8A COXFA4 CPD CPEB2 CPNE2 CPNE3 CPXM2 CRIM1 CRTAC1 CRYBG3 CSF2RB CSGALNACT1 CSMD3 CTBS CTHRC1 CTIF CTSK CXCR4 CYBA CYP1A1 CYP51A1 CYTH3 DACH1 DACT1 DBR1 DCAF6 DCK DDX60 DDX60L DEDD2 DENND1A DENND2A DENND3 DEXI DGKQ DISC1 DLC1 DLL4 DMAP1 DNAJC30 DNPH1 DOCK2 DOCK9 DOK3 DPH2 DPP7 DPYSL2 DSE DSP DST DTD1 DTX3L DUS4L DUSP18 DUSP3 DUSP5 E2F6 EAF2 ECHS1 EDEM1 EDN1 EEFSEC EFCAB14 EFNB2 EFS EGFLAM EGLN1 EGR1 EGR3 EHD3 EHD4 EID3 EIF4E3 ELK4 ELOB EMC10 EML2 EMP1 EMP3 ENTPD1 ENTPD7 EOGT EPAS1 EPDR1 EPHA1 EPHX1 EPHX2 EPPIN ERI2 ESM1 ESRRG ETAA1 ETFBKMT ETV2 EVA1A EVA1B EVI5L EXOSC4 EXOSC5 F2RL3 F8 F8A1 FAABTP FAH FAM107B FAM110B FAM117A FAM124B FAM162A FAM174B FAM219A FAM219B FAM222A FAM76A FAM89B FBF1 FBXL18 FBXL3 FBXO25 FCN3 FDFT1 FGF10 FGF13 FGF2 FGFBP3 FGFR3 FHIP2A FHL2 FIGN FIGNL1 FILIP1 FIZ1 FKBP9 FLNC FNIP2 FNTB FOSL1 FOXC1 FOXN3 FOXO3 FREM1 FRMD3 FRMD6 FRS2 FST FTH1 FUNDC1 FXYD5 FZD2 FZD4 FZD5 FZD6 GAB1 GABRE GAD1 GADD45GIP1 GALK2 GALNT18 GALNT4 GALNT5 GAP43 GAPT GAR1 GAS2L3 GASK1B GATA2 GCH1 GCNT2 GCSH GDF15 GET4 GFI1 GFI1B GGT7 GIMAP4 GIMAP5 GIMAP6 GIMAP7 GIMAP8 GJA1 GJA4 GLCE GLI3 GLIPR1L2 GLIPR2 GMIP GNA11 GNA14 GNAQ GNB3 GNB5 GNG7 GOLGA6L10 GOLGA6L4 GOLT1B GP1BA GP6 GPC6 GPR180 GPR37 GPR75 GPRASP3 GPSM1 GPSM2 GPX8 GRAP2 GRB10 GRK5 GRPEL2 GSDMD GSE1 GSTM1 GSTO2 GTF3A GULP1 GYG1 GYPA GYPE H1-10 H1-2 H2AJ H2BC12 HAND2 HBE1 HBG2 HDAC4 HDAC9 HDDC2 HDDC3 HEATR6 HECA HEG1 HERC5 HERC6 HEY1 HIGD2A HINT2 HINT3 HIP1 HIP1R HIPK3 HMBOX1 HMGA1 HMGA2 HPGD HS6ST1 HSCB HSPB8 HSPBP1 HSPE1 HSPG2 ID1 ID3 ID4 IDH1 IFFO2 IFI44 IFI6 IFIH1 IFIT1 IFIT2 IFIT3 IFIT5 IFT20 IGFBP3 IGFBP5 IGFBP7 IGSF3 IKBKE IL10RB IL18BP IL27RA INKA1 INO80D INPP5D INSM2 INSYN2B INTS2 IPO4 IRAK1 IRAK2 IRF2BP1 IRF2BP2 IRS1 ISL1 ISY1-RAB43 ISYNA1 ITGA1 ITGA10 ITGA2 ITGA2B ITGA4 ITGA8 ITGB3 ITLN2 ITM2C ITPKA ITPKB ITPRIPL2 ITSN1 JAG1 JAM3 JARID2 JMJD4 JPH1 JPH2 KATNAL1 KBTBD7 KCNC4 KCNH2 KCNJ11 KCNJ2 KCNN2 KDM4B KEL KHK KIAA1217 KL KLF1 KLF5 KLF6 KLF7 KLHDC10 KLHL24 KLK10 KLRD1 LAMA4 LAMA5 LAMP2 LBH LBR LCLAT1 LDB2 LEPR LFNG LGR5 LHX1 LIAS LIFR LIMCH1 LIMD1 LIPA LIPG LIPT1 LMLN LOXL3 LPAR6 LPGAT1 LPL LPP LRATD2 LRIG3 LRRC32 LRRC4 LRRC4B LRRC8C LRRN2 LRRN4 LSM10 LSM2 LST1 LTBP2 LTBP4 LY6E LY6G5B LY6G6F LYPD6 LYSET LZTFL1 MAN2A2 MAN2B2 MAP1B MAP2K1 MAP2K6 MAP3K5 MAP4K4 MAPKAPK3 MARCHF2 MARCKS MAT2B MB21D2 MBNL1 MBNL2 MBOAT2 MCC MCEE MCM2 MDFI MDK MECOM MED28 MEF2C MEIS3 METTL22 METTL23 MEX3D MFGE8 MFSD2A MICAL2 MICALL2 MID1 MIGA1 MKS1 MLEC MLLT3 MLYCD MME MMP15 MMP9 MNT MOAP1 MOB3A MOB3C MORN4 MPG MPL MPZL1 MRC1 MRI1 MRM1 MRPL12 MRPL2 MRPL22 MRPL23 MRPL27 MRPL36 MRPL46 MRPL51 MRPL53 MRPL55 MRPS18C MRPS21 MRPS30 MRTFB MSI2 MSL3 MSMO1 MST1 MT1X MT2A MTCL2 MTHFS MTPN MX1 MXI1 MXRA8 MYADM MYBL1 MYBL2 MYC MYL4 MYL9 MYO18A MYO18B MYO19 MYO1D MYO1E MYO5A MYO6 MYOF MYOZ2 MYRF MZT1 N4BP2 NAA30 NALF1 NANOS1 NAP1L5 NAV2 NBPF14 NCK1 NCOA2 NDST1 NDUFA13 NDUFAB1 NDUFAF2 NDUFAF3 NDUFB10 NDUFB11 NDUFB2 NDUFB6 NDUFB9 NDUFC1 NDUFC2 NDUFS4 NECTIN3 NEK7 NFATC4 NFIB NFKBID NFKBIE NHSL1 NID2 NIN NIPSNAP3B NLGN4Y NMRK1 NOC4L NOL6 NOP9 NOSTRIN NPAT NPHP1 NQO1 NQO2 NR2F2 NR4A1 NR5A2 NR6A1 NRG1 NRM NSMCE1 NSMF NT5E NTRK1 NTS NUP37 NXF3 NXPE3 NXPH2 NXT2 OAS1 OAS2 OAS3 OASL OAT OBSL1 ODC1 OIT3 OLFM1 OLFM2 ORAI1 ORAI3 OST4 OSTF1 OTUB1 OTUD1 OVCA2 P4HA2 PABPC3 PABPC4L PAK6 PALLD PALM2AKAP2 PAM16 PANX1 PARP14 PARP6 PARP9 PCBD1 PCDHA10 PCDHA4 PCDHGC3 PCLAF PCNX1 PCSK6 PCYT2 PDCD5 PDE2A PDE4D PDE5A PDE6B PDF PDGFB PDGFC PDGFD PDLIM1 PDLIM7 PDP1 PDZD2 PER1 PET100 PET117 PEX7 PGBD4 PGF PHLDA3 PHLDB2 PICK1 PIEZO2 PIGA PIK3R3 PITHD1 PKDCC PKMYT1 PKP4 PLA2G4C PLBD1 PLCL1 PLD1 PLEKHA1 PLEKHA4 PLEKHA7 PLEKHG1 PLIN2 PLPP3 PLPP5 PLXNA2 PMAIP1 PMF1 PMF1-BGLAP PMM1 PMP22 PNPLA2 POLH POLR1C POLR1H POLR2F POLR2H POLR2J POLR3H POMP POPDC1 PPA2 PPCDC PPIF PPIH PPIL1 PPM1F PPP1R14C PPP1R3B PPP2R3B PRAG1 PRCP PRDX4 PREX1 PREX2 PRICKLE4 PRKAB1 PRKAG2 PRKAR2A PRKCB PRMT3 PRND PRPH2 PRR5 PRR9 PRRG1 PRSS23 PSEN2 PSMA5 PSMB10 PSMB4 PSMG2 PSTPIP2 PTAR1 PTBP3 PTCD2 PTGDR2 PTGR2 PTGS1 PTGS2 PTPDC1 PTPN4 PTPN7 PTS PTTG1 PURG PXDC1 PXYLP1 PYGO2 RAB27B RAB3D RAB3IL1 RAB40C RAB6A RABEPK RAD9A RANBP17 RAP2A RAPGEF1 RAPGEF2 RAPGEF5 RAPH1 RARG RASAL2 RASGEF1B RASGRP4 RASSF2 RASSF3 RBCK1 RBM24 RCAN3 RCOR2 RCSD1 RD3 RDH13 REEP3 REST RETREG3 RFC2 RFFL RFLNA RFLNB RFPL1 RFTN2 RGL1 RGPD1 RGPD5 RGPD8 RGS4 RHAG RHOBTB1 RIGI RIMKLB RIPOR3 RIT1 RLIM RNASET2 RNF144A RNF144B RNF145 RNF149 RNF166 RNF169 RNF170 RNF181 RNF19B RNF212 RNF24 RNF25 RNF5 RPF2 RPGR RPL23A RPL26L1 RPL27 RPL28 RPL30 RPL31 RPL32 RPL34 RPL35 RPL35A RPL36 RPL36A RPL37 RPL37A RPL38 RPL39 RPLP2 RPP21 RPS15A RPS16 RPS17 RPS18 RPS21 RPS27A RPS5 RPS6KB2 RPUSD1 RSPO4 RSU1 RTN1 RUMY2 RUNX1 RWDD2B S100A4 S1PR2 SACK1G SALL1 SAMD4A SAMD8 SAMHD1 SAMSN1 SANBR SAP30L SCAND1 SCGN SCHIP1 SDF2L1 SDHAF3 SEC14L1 SEC23A SEC61G SEL1L3 SELE SELENBP1 SEMA3G SEMA4B SEMA6B SEMA7A SERF2 SERINC5 SERPINB3 SERPINB8 SESTD1 SETBP1 SETD6 SETD9 SFRP2 SGCB SGIP1 SGK1 SGK3 SGTB SH2D2A SH3BGRL3 SH3BP1 SH3GL3 SH3RF1 SHISA9 SIDT2 SIGIRR SIPA1L2 SIRT3 SKIC2 SLC16A7 SLC16A9 SLC17A9 SLC18A2 SLC18B1 SLC1A4 SLC24A1 SLC25A30 SLC29A2 SLC31A2 SLC35D1 SLC35D4 SLC36A2 SLC38A2 SLC38A5 SLC38A9 SLC39A10 SLC40A1 SLC43A1 SLC46A3 SLC4A7 SLC68A1 SLC6A8 SLC6A9 SLC7A11 SLC9A6 SLFN5 SLIRP SMAD6 SMIM14 SNAI2 SNAP29 SNAP47 SNCAIP SNRNP25 SNRPE SNRPG SNUPN SNX18 SNX21 SNX7 SOAT1 SOCS3 SOCS4 SORBS2 SOX11 SOX17 SOX5 SP5 SPI1 SPIN4 SPINK5 SPON1 SPP1 SPRY4 SPTB SPTLC2 SRM SRXN1 SS18L2 SSR3 SSR4 ST8SIA4 STARD4 STC1 STK11IP STRA6 STX2 STX5 STX7 STXBP2 SULF1 SULF2 SULT1C4 SVIL SWT1 SYNGAP1 SYNJ2BP SYNM SYT1 SYTL4 TAC3 TAF10 TAF1C TAF4B TANC2 TANGO6 TANK TAOK1 TBC1D16 TBC1D3F TBC1D5 TBC1D9 TBX3 TBXA2R TCF4 TCF7 TCP11L1 TEAD1 TEAD3 TEN1 TENT5B TEX30 TFPI2 TGFB1 TGFBR3 TGIF1 THBD THSD1 TIGD2 TIMM8A TIMM9 TIMP1 TJP1 TMEFF1 TMEM101 TMEM126B TMEM147 TMEM158 TMEM164 TMEM167B TMEM175 TMEM179B TMEM256 TMEM40 TMEM63A TMEM64 TMEM65 TMEM69 TMEM9 TMEM97 TMEM98 TMOD1 TMOD2 TMOD3 TMSB4Y TMTC3 TMTC4 TNFRSF11A TNFRSF12A TNFSF10 TNFSF4 TOMM5 TOMM6 TOMM7 TP53INP1 TP53INP2 TPM1 TRAF3IP2 TRAIP TRAPPC8 TRDN TREML2 TRHDE TRIM36 TRIM47 TRIM6 TRIM65 TRIM71 TRMT1 TRMT61B TRMT9B TSPAN11 TSPAN13 TSPAN15 TSPAN31 TSPYL2 TTC39B TTC7A TTC9 TTC9C TTLL12 TUBA8 TUBB2B TUBB3 TUBE1 TXNL4A TYRO3 UACA UBE2D1 UBTD2 UCHL3 UGT8 ULK3 UNC13A UNC13D UNC5B UQCC5 UQCR11 UQCRFS1 UQCRH UQCRQ UROD USE1 USP28 UTRN VAMP5 VAMP8 VANGL1 VPS25 VPS26C VRTN VSIG1 VSIG10 VWF WARS2 WASF1 WDFY2 WDR27 WNT11 WNT5A WWC3 WWOX WWTR1 XKR4 XKR9 XRRA1 XYLT1 YDJC YEATS4 YPEL2 ZAP70 ZBTB4 ZBTB42 ZBTB46 ZBTB5 ZC2HC1A ZC3H12C ZC3HAV1L ZCCHC24 ZDHHC14 ZDHHC15 ZDHHC21 ZDHHC24 ZDHHC9 ZEB1 ZFY ZNF14 ZNF18 ZNF219 ZNF264 ZNF285 ZNF32 ZNF35 ZNF354B ZNF358 ZNF366 ZNF367 ZNF385A ZNF398 ZNF404 ZNF436 ZNF449 ZNF484 ZNF516 ZNF530 ZNF570 ZNF571 ZNF578 ZNF580 ZNF583 ZNF586 ZNF600 ZNF626 ZNF672 ZNF677 ZNF681 ZNF740 ZNF763 ZNF789 ZNF799 ZNF80 ZNF805 ZNF853 ZNG1F ZXDB
